Gene lists read by software from the paper's tables and supplementary files (Rummagene). Names were converted to human gene symbols, whatever the organism studied; row order is not kept.

Genes (26): F13A1, SFRP4, LUM, TGFB2, SMOC2, SERPINA3, MXRA5, C3, THBS4, CD163, PTN, FCER1G, S100A9, FRZB, OGN, HBA2, CD14, FMOD, ASPN, IFI30, CCL2, VSIG4, FCN3, MYH6, TNNT1, LYVE1
Column: 12872_2024_4255_MOESM5_ESM.xlsx-PPI_analysis-Unnamed_3

Paper: PMC11487873
